Gene lists read by software from the paper's tables and supplementary files (Rummagene). Names were converted to human gene symbols, whatever the organism studied; row order is not kept.

Genes (109): ABCD2, ADNP, ANXA4, ARID2, ARL8A, ARSA, ARSB, ASAH1, ASPNAT, ATAD2, AXL, CENPU, CERS5, CNBP, CORO6, CTSA, CUX1, DNMT1, DPP4, FEN1, FOSL1, FUS, GAA, GINS3, GNS, GRN, GSTA5, H1-10, H2AZ2, HAT1, HAUS8, HEXA, HEXB, HGFAC, HM13, HMGB1, HMGB2, HMGB3, HMGN2, HSPB8, ICAM1, IDUA, JUND, KDM4A, KIF23, LGMN, LNX2, MANBA, MCM2, MCM3, MCM4, MCM5, MCM6, MCM7, MCUB, MTCL2, NASP, NAV2, NOLC1, NPC1, NPC2, NXNL1, PCNA, PGPEP1, PNO1, PPIL2, PRC1, PRDX5, PRRX1, PSIP1, PTMA, RBM3, RBMS3, RDH10, RFC1, RFC4, RFC5, RIOK2, RTF2, RYR3, SIAE, SLC25A6, SMC2, SMC4, SP1, SPEN, SPIN1, SPNS1, SSBP4, STOM, SVIL, TACC3, TBXAS1, TF, TFPI2, TMA16, TMOD1, TMTC1, TRPA1, TTC4, TXLNB, TYRP1, UBR7, UHRF1, VRK1, WBP4, WDHD1, WDR62, WIZ
Column: aging-13-203170-s002.xls-heat-value-Unnamed_58
Caption: (ECL) and acquired by KwikQuant Imaging System (Kindle Biosciences). Proteomic data are displayed in **Supplementary Table 1**

Paper: PMC8266329
